Paper: PMC2894708
Source: Rummagene, which extracts columns of genes from supplementary tables. Genes are given as human symbols even where the study used another organism, and not in the table's order.

Column: v1.xml-Table_1-Antibody
Genes (11): CR2 GCSAM CD5 LMO2 SPN MME SDC1 BCL2 FCER2 CCND1 BCL6

Column: v1.xml-Table_3-Antibody
Genes (10): BCL2 CR2 CCND1 SPN SDC1 FCER2 BCL6 LMO2 GCSAM MME
